Paper: PMC7078270
Source: Rummagene, which extracts columns of genes from supplementary tables. Genes are given as human symbols even where the study used another organism, and not in the table's order.

Column: 41598_2020_Article_61702.nxml--Inhibitory_KIR
Caption: in women with endometriosis and controls and their statistical associations are presented in Table **4**  Genetic association between KIR gene in endometriosis and control groupsnKIR2DL1KIR2DL2KIR2DL3KIR2DL4KIR2DL5KIR3DL1KIR3DL2KIR3DL3Activating KIRKIR2DS1KIR2DS2KIR2DS3KIR2DS4#KIR2DS4fKIR2DS4dKIR2DS5KIR3DS1PseudogeneKIR2DP1KIR3DP1
Genes (13): KIR2DL1, KIR2DL2, KIR2DL3, KIR2DL4, KIR2DS1, KIR2DS2, KIR2DS3, KIR2DS4, KIR2DS5, KIR3DL1, KIR3DL2, KIR3DL3, KIR3DS1
